Source: Rummagene, which extracts columns of genes from supplementary tables. Genes are given as human symbols even where the study used another organism, and not in the table's order.

Genes (11): CKMT1A CLP1 CRELD1 DNM2 F11 MAPK3 PSMA1 RET SIRT5 SREK1IP1 ZNF23
Column: 12864_2024_10508_MOESM4_ESM.xlsx-Sheet1-Unnamed_1505

Genes (11): CLEC17A CMAS CTDSP1 DRG1 F12 MAPK4 PSMC4 RHOC SLC25A12 SRI ZNF232
Column: 12864_2024_10508_MOESM4_ESM.xlsx-Sheet1-Unnamed_1506

Genes (11): CLK3 COMT CTRL DUS1L FBP2 MAPK6 PSMC5 RHOF SLC25A13 SRPK2 ZNF239
Column: 12864_2024_10508_MOESM4_ESM.xlsx-Sheet1-Unnamed_1507

Genes (11): CLK4 COMTD1 CTSB DUS3L FEN1 MAPK7 PSTPIP2 RIMKLB SLC25A23 SRSF7 ZNF248
Column: 12864_2024_10508_MOESM4_ESM.xlsx-Sheet1-Unnamed_1508

Genes (11): CLP1 CPT1B CTSH EARS2 FUCA2 MAPK8 PTK2B RIPK3 SLC25A24 ST18 ZNF3
Column: 12864_2024_10508_MOESM4_ESM.xlsx-Sheet1-Unnamed_1509

Genes (11): CNGA4 CTSW CUL9 EEF1A1 G6PC2 MAPK9 PXK RNASEL SLC25A25 STAB2 ZNF300
Column: 12864_2024_10508_MOESM4_ESM.xlsx-Sheet1-Unnamed_1510

Genes (11): CRYM CTSZ CYP27B1 EGLN1 GAA MAPKAP1 RAB11A RNGTT SLC34A2 STIM1 ZNF319
Column: 12864_2024_10508_MOESM4_ESM.xlsx-Sheet1-Unnamed_1511

Genes (10): CSAD DCAF1 ENTPD4 GANAB MAPKAPK2 RAB11B RRAD SLC5A7 STK11 ZNF322
Column: 12864_2024_10508_MOESM4_ESM.xlsx-Sheet1-Unnamed_1512

Genes (11): D2HGDH DDI1 DGAT1 ENTPD5 GDPD3 MARK1 RAB18 RUVBL2 SLC6A3 STK26 ZNF329
Column: 12864_2024_10508_MOESM4_ESM.xlsx-Sheet1-Unnamed_1513

Genes (11): DAO DGKQ DMPK EPHA8 GDPGP1 MARK2 RAB25 SAR1B SLC6A4 STK3 ZNF333
Column: 12864_2024_10508_MOESM4_ESM.xlsx-Sheet1-Unnamed_1514

Genes (11): DCAF15 DHPS DOHH ERCC2 GLB1L3 MARK4 RAB2B SCYL1 SLC8A1 STK4 ZNF34
Column: 12864_2024_10508_MOESM4_ESM.xlsx-Sheet1-Unnamed_1515

Genes (11): DDO DMPK DPP3 ERN2 GNA11 MASP1 RAB33B SELENOO SLC8A2 STX16 ZNF35
Column: 12864_2024_10508_MOESM4_ESM.xlsx-Sheet1-Unnamed_1516

Genes (11): DDX17 DPH1 DPP9 ERO1B GNAT2 MASP2 RAB35 SIK2 SLC8A3 SUCLA2 ZNF354A
Column: 12864_2024_10508_MOESM4_ESM.xlsx-Sheet1-Unnamed_1517

Genes (11): DDX23 DSEL DTX3 FABP7 GNAZ MAST1 RAB3A SIRT3 SLIT1 SUCLG2 ZNF358
Column: 12864_2024_10508_MOESM4_ESM.xlsx-Sheet1-Unnamed_1518

Genes (11): DDX27 DTX3 DUSP12 FARSA GPN3 MAST2 RAB42 SIRT6 SLIT2 SULF1 ZNF362
Column: 12864_2024_10508_MOESM4_ESM.xlsx-Sheet1-Unnamed_1519

Genes (11): DDX28 DUSP18 EFEMP1 FGR GTPBP2 MAST3 RAB44 SLIT3 SMC4 SULF2 ZNF382
Column: 12864_2024_10508_MOESM4_ESM.xlsx-Sheet1-Unnamed_1520

Genes (11): DDX39A EFEMP1 EGR2 FMO1 GTPBP3 MASTL RAB4A SLX4 SOAT2 SUMF1 ZNF384
Column: 12864_2024_10508_MOESM4_ESM.xlsx-Sheet1-Unnamed_1521

Genes (11): DDX4 EGLN1 EHMT2 FMO3 GZMK MAT1A RAB4B SMAD1 SRPRA SUSD1 ZNF404
Column: 12864_2024_10508_MOESM4_ESM.xlsx-Sheet1-Unnamed_1522

Genes (11): DDX46 EGR2 ELOVL1 FUNDC2 HDAC10 MAT2A RAD51C SMAD2 SRPRB SUV39H1 ZNF451
Column: 12864_2024_10508_MOESM4_ESM.xlsx-Sheet1-Unnamed_1523

Genes (11): DDX51 EHMT2 EMG1 GATC HLTF MATN1 RAD54L2 SMAD3 SRXN1 SUV39H2 ZNF526
Column: 12864_2024_10508_MOESM4_ESM.xlsx-Sheet1-Unnamed_1524

Genes (11): DGKQ ENPEP EOGT GCDH HRAS MATN2 RAF1 SMAD4 STK16 SUZ12 ZNF558
Column: 12864_2024_10508_MOESM4_ESM.xlsx-Sheet1-Unnamed_1525

Genes (11): DHFR EOGT EPHA8 GCLC HSP90AB1 MATN3 RECQL SMAD5 STK25 SVEP1 ZNF565
Column: 12864_2024_10508_MOESM4_ESM.xlsx-Sheet1-Unnamed_1526

Genes (11): DHTKD1 EPHA8 ERCC8 GFER HSP90B1 MATN4 REG4 SMAD6 STK38 SYT1 ZNF575
Column: 12864_2024_10508_MOESM4_ESM.xlsx-Sheet1-Unnamed_1527

Genes (11): DHX16 ERCC8 ERN2 GIMAP1 HSPA6 MATR3 REM2 SMAD7 STK38L SYT10 ZNF576
Column: 12864_2024_10508_MOESM4_ESM.xlsx-Sheet1-Unnamed_1528

Genes (11): DHX29 ERN2 ESCO2 GIMAP7 HYAL2 MBD1 RET SMAD9 SULT2A1 SYT11 ZNF579
Column: 12864_2024_10508_MOESM4_ESM.xlsx-Sheet1-Unnamed_1529

Genes (11): DHX34 ERO1B FAU GNAT2 IDUA MBNL1 RHOC SMOC1 SUPV3L1 SYT12 ZNF599
Column: 12864_2024_10508_MOESM4_ESM.xlsx-Sheet1-Unnamed_1530

Genes (11): DHX38 F11 FBL GNAZ INPP5J MBNL2 RHOF SMOC2 SYT13 TAOK2 ZNF614
Column: 12864_2024_10508_MOESM4_ESM.xlsx-Sheet1-Unnamed_1531

Genes (11): DHX57 F12 FBXL3 GPN3 INPPL1 MBNL3 RIMKLB SMPD1 SYT17 TAP2 ZNF623
Column: 12864_2024_10508_MOESM4_ESM.xlsx-Sheet1-Unnamed_1532

Genes (11): DIRAS1 FAU FDXACB1 GRK1 IRGC MBTD1 RIPK3 SMPDL3A SYT2 TDRD12 ZNF628
Column: 12864_2024_10508_MOESM4_ESM.xlsx-Sheet1-Unnamed_1533

Genes (11): DMPK FBL FGR GSK3A ITPA MCC RNASEL SMPDL3B SYT4 TNK1 ZNF672
Column: 12864_2024_10508_MOESM4_ESM.xlsx-Sheet1-Unnamed_1534

Genes (11): DNAH1 FBXL3 FKRP GTPBP2 KIF15 MCCC1 RNGTT SMYD1 SYT6 TOR1A ZNF691
Column: 12864_2024_10508_MOESM4_ESM.xlsx-Sheet1-Unnamed_1535

Genes (11): DNAJA4 FGR FN3KRP GTPBP3 KIF1A MCFD2 RRAD SMYD2 SYT7 TOR3A ZNF692
Column: 12864_2024_10508_MOESM4_ESM.xlsx-Sheet1-Unnamed_1536

Genes (11): DNM2 FKBP10 FNTA GUK1 KIF22 MCM2 RUVBL2 SMYD3 SYT8 TP53I3 ZNF7
Column: 12864_2024_10508_MOESM4_ESM.xlsx-Sheet1-Unnamed_1537

Genes (11): DRG1 FKBP14 FUT1 HIPK4 KIF23 MCM3 SAR1B SMYD4 SYT9 TRPM4 ZNF76
Column: 12864_2024_10508_MOESM4_ESM.xlsx-Sheet1-Unnamed_1538

Genes (11): DUS1L FKBP2 GAL3ST1 HKDC1 KIF27 MCM4 SCYL1 SNCA TAB2 TSSK1B ZNF768
Column: 12864_2024_10508_MOESM4_ESM.xlsx-Sheet1-Unnamed_1539

Genes (11): DUS3L FKBP3 GAL3ST2 HLTF KIFC2 MCM6 SELENOO SNCB TAB3 TSSK4 ZNF786
Column: 12864_2024_10508_MOESM4_ESM.xlsx-Sheet1-Unnamed_1540

Genes (11): EARS2 FKBP5 GAL3ST3 HMGCR KLK1 MCM8 SGSH SNRK TADA2A TSSK6 ZNF821
Column: 12864_2024_10508_MOESM4_ESM.xlsx-Sheet1-Unnamed_1541

Genes (11): EEF1A1 FN3KRP GALT HNF4A LCAT MCM9 SIK2 SNTN TADA2B TUBB4A ZNF853
Column: 12864_2024_10508_MOESM4_ESM.xlsx-Sheet1-Unnamed_1542

Genes (11): EGLN1 FNTA GATD1 HPGD LCK MCMDC2 SMC4 SOD1 TAF15 TUBB6 ZNF891
Column: 12864_2024_10508_MOESM4_ESM.xlsx-Sheet1-Unnamed_1543

Genes (11): ENTPD4 GDPGP1 GFER HRAS LCT MCPH1 SOAT2 SOD2 TAF1B TUBD1 ZSCAN10
Column: 12864_2024_10508_MOESM4_ESM.xlsx-Sheet1-Unnamed_1544

Genes (10): ENTPD5 GLYATL2 GRK1 HSP90AB1 MCTP1 SOD3 SRPRA TAF3 TUBE1 ZSCAN25
Column: 12864_2024_10508_MOESM4_ESM.xlsx-Sheet1-Unnamed_1545

Genes (10): EPHA8 GNPAT GSK3A HSP90B1 MCTP2 SORD SRPRB TBC1D8B TUFM ZSCAN30
Column: 12864_2024_10508_MOESM4_ESM.xlsx-Sheet1-Unnamed_1546

Genes (9): ERCC2 GRK1 GZMK HSPA6 MDM2 SP110 SRXN1 TBC1D9 TUT1
Column: 12864_2024_10508_MOESM4_ESM.xlsx-Sheet1-Unnamed_1547

Genes (9): ERN2 GSK3A HDAC10 HSPD1 ME1 SPARCL1 STAB1 TBXAS1 TWNK
Column: 12864_2024_10508_MOESM4_ESM.xlsx-Sheet1-Unnamed_1548

Genes (9): ERO1B GUK1 HECTD1 ILK ME2 SPATA21 STK16 TCEA2 TXNRD2
Column: 12864_2024_10508_MOESM4_ESM.xlsx-Sheet1-Unnamed_1549

Genes (9): FARSA GYS1 HEMK1 IRAK1 MEGF6 SPG7 STK25 TCF20 UBA3
Column: 12864_2024_10508_MOESM4_ESM.xlsx-Sheet1-Unnamed_1550

Genes (9): FGR HADHB HIPK4 IRAK3 MELK SPHK1 STK38 TCHHL1 UBE2L3
Column: 12864_2024_10508_MOESM4_ESM.xlsx-Sheet1-Unnamed_1551

Genes (9): FMO1 HECTD1 HTATIP2 IRAK4 MELTF SPO11 STK38L TDG UBE2T
Column: 12864_2024_10508_MOESM4_ESM.xlsx-Sheet1-Unnamed_1552

Genes (9): FMO3 HEMK1 ILK IRGC MEP1A SPOCK1 SULT2A1 TDO2 UHRF1
Column: 12864_2024_10508_MOESM4_ESM.xlsx-Sheet1-Unnamed_1553

Genes (9): FUOM HHATL IRAK1 IRGQ MEP1B SPOCK2 SUPV3L1 TDRD1 ULK3
Column: 12864_2024_10508_MOESM4_ESM.xlsx-Sheet1-Unnamed_1554

Genes (9): G6PD HIPK4 IRAK3 ITPR3 MERTK SPOCK3 TAOK2 TEC VPS4A
Column: 12864_2024_10508_MOESM4_ESM.xlsx-Sheet1-Unnamed_1555

Genes (10): GAPDH HKDC1 IRAK4 KIF15 LONP1 MET SPON1 TAP2 TENM2 WNK1
Column: 12864_2024_10508_MOESM4_ESM.xlsx-Sheet1-Unnamed_1556

Genes (9): GAPDHS HMBS KAT6A KIF1A LRRC2 METAP1 SPTAN1 TDRD12 TERT
Column: 12864_2024_10508_MOESM4_ESM.xlsx-Sheet1-Unnamed_1557

Genes (9): GATC HS3ST6 KAT7 KIF22 LYPLA1 METAP1D SQSTM1 TES TGFBR3L
Column: 12864_2024_10508_MOESM4_ESM.xlsx-Sheet1-Unnamed_1558

Genes (9): GCDH HTATIP2 KDM4A KIF23 MBLAC1 METAP2 SREK1IP1 TESC TNK1
Column: 12864_2024_10508_MOESM4_ESM.xlsx-Sheet1-Unnamed_1559

Genes (9): GCLC HYKK KIF24 KLK1 MDN1 METTL3 SRI TESK1 TOR1A
Column: 12864_2024_10508_MOESM4_ESM.xlsx-Sheet1-Unnamed_1560

Genes (9): GDPGP1 IFNB1 KIF27 LATS1 MEIOB METTL5 SRPK2 TET1 TOR3A
Column: 12864_2024_10508_MOESM4_ESM.xlsx-Sheet1-Unnamed_1561

Genes (9): GFER ILK KIFC2 LCK MEX3A MIER2 SRSF7 TET2 TPP1
Column: 12864_2024_10508_MOESM4_ESM.xlsx-Sheet1-Unnamed_1562

Genes (9): GIMAP1 IRAK1 KIFC3 LIMK1 MEX3B MINDY1 ST18 TET3 TRPM4
Column: 12864_2024_10508_MOESM4_ESM.xlsx-Sheet1-Unnamed_1563

Genes (9): GIMAP7 IRAK1BP1 KRIT1 LIPT2 MEX3C MMP12 STAB2 TEX13B TSSK1B
Column: 12864_2024_10508_MOESM4_ESM.xlsx-Sheet1-Unnamed_1564

Genes (8): GNA11 IRAK3 LATS1 MEX3D MMP14 STIM1 TGFB1I1 TSSK4
Column: 12864_2024_10508_MOESM4_ESM.xlsx-Sheet1-Unnamed_1565

Genes (8): GNAT2 IRAK4 LCK MFHAS1 MPND STK11 TGFBR2 TSSK6
Column: 12864_2024_10508_MOESM4_ESM.xlsx-Sheet1-Unnamed_1566

Genes (8): GNAZ ITPKA LCN2 MFN1 MUTYH STK26 TGM1 TUBB4A
Column: 12864_2024_10508_MOESM4_ESM.xlsx-Sheet1-Unnamed_1567

Genes (8): GPN3 ITPKB LIG4 MFN2 NAALADL1 STK3 TGM2 TUBB6
Column: 12864_2024_10508_MOESM4_ESM.xlsx-Sheet1-Unnamed_1568

Genes (8): GRK1 KAT14 LIMK1 MFNG NANP STK4 TGM3 TUBD1
Column: 12864_2024_10508_MOESM4_ESM.xlsx-Sheet1-Unnamed_1569

Genes (7): GRPEL2 KAT6A MGAT5 NOB1 STX16 TGM5 TUBE1
Column: 12864_2024_10508_MOESM4_ESM.xlsx-Sheet1-Unnamed_1570

Genes (7): GSK3A KAT7 MGAT5B NOCT SUCLA2 TGM6 TUFM
Column: 12864_2024_10508_MOESM4_ESM.xlsx-Sheet1-Unnamed_1571

Genes (7): GTPBP2 KHK MGP NT5DC2 SUCLG2 TGM7 TUT1
Column: 12864_2024_10508_MOESM4_ESM.xlsx-Sheet1-Unnamed_1572

Genes (7): GTPBP3 LATS1 MGRN1 NT5DC4 SULF1 THAP1 TWNK
Column: 12864_2024_10508_MOESM4_ESM.xlsx-Sheet1-Unnamed_1573

Genes (7): GUK1 LCAT MGST2 NTAN1 SULF2 THBD UBA3
Column: 12864_2024_10508_MOESM4_ESM.xlsx-Sheet1-Unnamed_1574

Genes (7): HBM LCK MIB1 NTHL1 SUMF1 THBS1 UBE2L3
Column: 12864_2024_10508_MOESM4_ESM.xlsx-Sheet1-Unnamed_1575

Genes (7): HBZ LIMK1 MICAL3 NTPCR SUSD1 THBS2 UBE2T
Column: 12864_2024_10508_MOESM4_ESM.xlsx-Sheet1-Unnamed_1576

Genes (8): HIPK4 LIPT2 LONP1 MICALL1 NUDT1 SUV39H1 THBS3 ULK3
Column: 12864_2024_10508_MOESM4_ESM.xlsx-Sheet1-Unnamed_1577

Genes (8): HKDC1 LONP1 LOX MICALL2 NUDT12 SUV39H2 THBS4 VEGFB
Column: 12864_2024_10508_MOESM4_ESM.xlsx-Sheet1-Unnamed_1578

Genes (8): HLTF LOXL2 MAP2K1 MICU1 NUDT18 SUZ12 THG1L VPS4A
Column: 12864_2024_10508_MOESM4_ESM.xlsx-Sheet1-Unnamed_1579

Genes (8): HMGCR LRRC2 MAP3K12 MICU2 NUDT2 SVEP1 THRA WNK1
Column: 12864_2024_10508_MOESM4_ESM.xlsx-Sheet1-Unnamed_1580

Genes (8): HPGD LYPLA1 MAP3K5 MICU3 NUDT22 SYT1 THRB XRCC1
Column: 12864_2024_10508_MOESM4_ESM.xlsx-Sheet1-Unnamed_1581

Genes (7): HRAS MAEA MAP3K6 MID1 NUDT4 SYT10 TIMP1
Column: 12864_2024_10508_MOESM4_ESM.xlsx-Sheet1-Unnamed_1582

Genes (7): HSP90AB1 MAP2K1 MAP4K1 MID2 OPLAH SYT11 TIMP2
Column: 12864_2024_10508_MOESM4_ESM.xlsx-Sheet1-Unnamed_1583

Genes (7): HSP90B1 MAP3K12 MAPK12 MINK1 OTUB1 SYT12 TIPARP
Column: 12864_2024_10508_MOESM4_ESM.xlsx-Sheet1-Unnamed_1584

Genes (7): HSPA6 MAP3K5 MAPK14 MIPEP OTUD7B SYT13 TKT
Column: 12864_2024_10508_MOESM4_ESM.xlsx-Sheet1-Unnamed_1585

Genes (7): HSPBP1 MAP3K6 MAPKAPK5 MIS18A OVCH1 SYT17 TKTL2
Column: 12864_2024_10508_MOESM4_ESM.xlsx-Sheet1-Unnamed_1586

Genes (7): HSPD1 MAP4K1 MDN1 MKKS PAN2 SYT2 TLL1
Column: 12864_2024_10508_MOESM4_ESM.xlsx-Sheet1-Unnamed_1587

Genes (7): ID3 MAPK12 MKNK1 MMAB PDE1B SYT4 TLL2
Column: 12864_2024_10508_MOESM4_ESM.xlsx-Sheet1-Unnamed_1588

Genes (8): IDH3A LPCAT3 MAPK14 MKNK2 MOCS1 PDE4A SYT6 TMEM163
Column: 12864_2024_10508_MOESM4_ESM.xlsx-Sheet1-Unnamed_1589

Genes (8): ILK LPCAT4 MAPKAPK5 MKRN1 MSH4 PDE4C SYT7 TMLHE
Column: 12864_2024_10508_MOESM4_ESM.xlsx-Sheet1-Unnamed_1590

Genes (8): IMPDH2 LTC4S MGAT1 MKRN3 MTHFR PDE6B SYT8 TNFAIP3
Column: 12864_2024_10508_MOESM4_ESM.xlsx-Sheet1-Unnamed_1591

Genes (8): IRAK1 MADD MGAT4B MLH1 MTO1 PDE6G SYT9 TNFAIP6
Column: 12864_2024_10508_MOESM4_ESM.xlsx-Sheet1-Unnamed_1592

Genes (8): IRAK3 MAEA MIER2 MLKL MVK PDF TAB2 TNKS
Column: 12864_2024_10508_MOESM4_ESM.xlsx-Sheet1-Unnamed_1593

Genes (8): IRAK4 MAP2K1 MINDY1 MLLT10 MYO1F PDP2 TAB3 TNNC1
Column: 12864_2024_10508_MOESM4_ESM.xlsx-Sheet1-Unnamed_1594

Genes (8): IRGC MAP3K12 MKRN2 MMACHC NADK2 PEX1 TADA2A TNNC2
Column: 12864_2024_10508_MOESM4_ESM.xlsx-Sheet1-Unnamed_1595

Genes (8): IRGQ MAP3K5 MMD MME NAT10 PEX6 TADA2B TNNI3
Column: 12864_2024_10508_MOESM4_ESM.xlsx-Sheet1-Unnamed_1596

Genes (8): ITPA MAP3K6 MMEL1 MMP12 NDUFV1 PGLS TAF15 TOE1
Column: 12864_2024_10508_MOESM4_ESM.xlsx-Sheet1-Unnamed_1597

Genes (8): ITPR3 MAP4K1 MMP11 MMP14 NEK4 PGLYRP1 TAF1B TOP2A
Column: 12864_2024_10508_MOESM4_ESM.xlsx-Sheet1-Unnamed_1598

Genes (7): KIF15 MAPK12 MMP13 MOCS3 PGLYRP3 TAF3 TOP2B
Column: 12864_2024_10508_MOESM4_ESM.xlsx-Sheet1-Unnamed_1599

Genes (8): KIF1A MAPK14 MMP15 MPND NOS3 PGP TBC1D8B TOP3A
Column: 12864_2024_10508_MOESM4_ESM.xlsx-Sheet1-Unnamed_1600

Genes (8): KIF22 MAPKAPK5 MMP16 MSH4 NRBP1 PHOSPHO2 TBC1D9 TOPORS
Column: 12864_2024_10508_MOESM4_ESM.xlsx-Sheet1-Unnamed_1601

Genes (8): KIF23 MBOAT4 MMP17 NAALADL1 NTPCR PIDD1 TBXAS1 TP63
Column: 12864_2024_10508_MOESM4_ESM.xlsx-Sheet1-Unnamed_1602

Genes (8): KIF24 MEPCE MMP19 NDUFAF7 NUBP2 PIGK TCEA2 TP73
Column: 12864_2024_10508_MOESM4_ESM.xlsx-Sheet1-Unnamed_1603

Genes (8): KIF27 METTL16 MMP2 NEK4 OXSR1 PIWIL3 TCF20 TPD52
Column: 12864_2024_10508_MOESM4_ESM.xlsx-Sheet1-Unnamed_1604

Genes (7): KIFC2 METTL24 MMP20 P2RX2 PLA2G1B TCHHL1 TPH1
Column: 12864_2024_10508_MOESM4_ESM.xlsx-Sheet1-Unnamed_1605

Genes (8): KIFC3 MGAT1 MMP24 NRBP1 P2RY1 PLA2G2E TDG TPH2
Column: 12864_2024_10508_MOESM4_ESM.xlsx-Sheet1-Unnamed_1606

Genes (8): LATS1 MGAT4B MMP25 NTAN1 P3H3 PLA2G2F TDO2 TPPP
Column: 12864_2024_10508_MOESM4_ESM.xlsx-Sheet1-Unnamed_1607

Genes (8): LCK MGST1 MMP27 OTUB1 PANK2 PLA2G3 TDRD1 TPT1
Column: 12864_2024_10508_MOESM4_ESM.xlsx-Sheet1-Unnamed_1608

Genes (8): LCN2 MKRN2 MMP28 OTUD7B PASK PLCD1 TEC TRAF1
Column: 12864_2024_10508_MOESM4_ESM.xlsx-Sheet1-Unnamed_1609

Genes (8): LIG4 MMAB MMP7 OVCH1 PDE4A PLCD3 TENM2 TRAF4
Column: 12864_2024_10508_MOESM4_ESM.xlsx-Sheet1-Unnamed_1610

Genes (8): LIMK1 MMD MMP8 OXSR1 PDE6G PLD3 TERT TRAF5
Column: 12864_2024_10508_MOESM4_ESM.xlsx-Sheet1-Unnamed_1611

Genes (8): LMAN1 MMP9 MOCS3 P3H3 PDK1 PLPP1 TES TRAIP
Column: 12864_2024_10508_MOESM4_ESM.xlsx-Sheet1-Unnamed_1612

Genes (8): LMAN2 MMRN1 MRM2 PARP12 PDXDC1 PLSCR1 TESC TRHDE
Column: 12864_2024_10508_MOESM4_ESM.xlsx-Sheet1-Unnamed_1613

Genes (7): MNAT1 MSH4 PARP2 PEX1 PNPLA1 TESK1 TRIM11
Column: 12864_2024_10508_MOESM4_ESM.xlsx-Sheet1-Unnamed_1614

Genes (7): MOCOS MVK PASK PEX6 PNPLA2 TET1 TRIM13
Column: 12864_2024_10508_MOESM4_ESM.xlsx-Sheet1-Unnamed_1615

Genes (7): MORC1 NADK2 PCMT1 PHKG1 PNPT1 TET2 TRIM14
Column: 12864_2024_10508_MOESM4_ESM.xlsx-Sheet1-Unnamed_1616

Genes (7): MORC2 NAT10 PDK1 PIM1 POLE TET3 TRIM17
Column: 12864_2024_10508_MOESM4_ESM.xlsx-Sheet1-Unnamed_1617

Genes (7): MORC3 NAT9 PDP2 PKLR POP5 TEX13B TRIM2
Column: 12864_2024_10508_MOESM4_ESM.xlsx-Sheet1-Unnamed_1618

Genes (7): MORC4 NDUFAF7 PEX12 PKN1 PPM1D TGFB1I1 TRIM21
Column: 12864_2024_10508_MOESM4_ESM.xlsx-Sheet1-Unnamed_1619

Genes (7): MOXD1 NEK4 PGGT1B PLCD1 PPM1E TGFBR2 TRIM23
Column: 12864_2024_10508_MOESM4_ESM.xlsx-Sheet1-Unnamed_1620

Genes (6): MPI PGP PLK1 PPM1F TGM1 TRIM24
Column: 12864_2024_10508_MOESM4_ESM.xlsx-Sheet1-Unnamed_1621

Genes (8): LONP1 MPPE1 NOP2 PHKG1 PLOD3 PPM1G TGM2 TRIM25
Column: 12864_2024_10508_MOESM4_ESM.xlsx-Sheet1-Unnamed_1622

Genes (8): LOX MRAS NRBP1 PIAS3 PLXNA3 PPP1CA TGM3 TRIM29
Column: 12864_2024_10508_MOESM4_ESM.xlsx-Sheet1-Unnamed_1623

Genes (8): MAP2K1 MRE11 NSUN3 PIDD1 PLXND1 PPP1CB TGM5 TRIM33
Column: 12864_2024_10508_MOESM4_ESM.xlsx-Sheet1-Unnamed_1624

Genes (8): MAP3K12 MSH2 NUS1 PIGK PNPO PROC TGM6 TRIM36
Column: 12864_2024_10508_MOESM4_ESM.xlsx-Sheet1-Unnamed_1625

Genes (8): MAP3K5 MSH3 OSGEP PIM1 PPP1R16A PRSS27 TGM7 TRIM37
Column: 12864_2024_10508_MOESM4_ESM.xlsx-Sheet1-Unnamed_1626

Genes (8): MAP3K6 MSH6 OXSR1 PIN1 PRKAA1 PRSS48 THAP1 TRIM4
Column: 12864_2024_10508_MOESM4_ESM.xlsx-Sheet1-Unnamed_1627

Genes (8): MAP4K1 MSL2 PANK2 PKN1 PRKD2 PRUNE1 THBD TRIM41
Column: 12864_2024_10508_MOESM4_ESM.xlsx-Sheet1-Unnamed_1628

Genes (8): MAPK12 MSMO1 PARP12 PLK1 PRKD3 PSMB9 THBS1 TRIM42
Column: 12864_2024_10508_MOESM4_ESM.xlsx-Sheet1-Unnamed_1629

Genes (7): MAPK14 MSRB2 PARP2 PLOD3 PSMC4 THBS2 TRIM44
Column: 12864_2024_10508_MOESM4_ESM.xlsx-Sheet1-Unnamed_1630

Genes (7): MAPKAPK5 MSRB3 PASK POMGNT1 PSMC5 THBS3 TRIM45
Column: 12864_2024_10508_MOESM4_ESM.xlsx-Sheet1-Unnamed_1631

Genes (8): MDN1 MTA3 PCMT1 POMK PSTPIP2 PTP4A3 THBS4 TRIM47
Column: 12864_2024_10508_MOESM4_ESM.xlsx-Sheet1-Unnamed_1632

Genes (8): MMAB MTF2 PDK1 PPIL1 PTK2B PTPN12 THG1L TRIM54
Column: 12864_2024_10508_MOESM4_ESM.xlsx-Sheet1-Unnamed_1633

Genes (8): MOCS1 MTG1 PEX12 PPM1D PTPN2 PXK THNSL2 TRIM55
Column: 12864_2024_10508_MOESM4_ESM.xlsx-Sheet1-Unnamed_1634

Genes (8): MSH4 MTG2 PGGT1B PPM1E PTPN6 PYGB THRA TRIM56
Column: 12864_2024_10508_MOESM4_ESM.xlsx-Sheet1-Unnamed_1635

Genes (8): MTHFD1 MTHFR PHKG1 PPM1F PTPN7 PYGM THRB TRIM58
Column: 12864_2024_10508_MOESM4_ESM.xlsx-Sheet1-Unnamed_1636

Genes (8): MTHFD1L MTO1 PI4KA PPM1G PTPRH RAB11A TIMP1 TRIM62
Column: 12864_2024_10508_MOESM4_ESM.xlsx-Sheet1-Unnamed_1637

Genes (8): MTHFD2 MVK PI4KB PPP1CA PTRH1 RAB11B TIMP2 TRIM63
Column: 12864_2024_10508_MOESM4_ESM.xlsx-Sheet1-Unnamed_1638

Genes (8): MTIF2 MYO1F PIAS3 PPP1CB PTRH2 RAB18 TIPARP TRIM65
Column: 12864_2024_10508_MOESM4_ESM.xlsx-Sheet1-Unnamed_1639

Genes (8): MTMR3 NADK2 PIGG PRKAA1 RAB11A RAB25 TKT TRIM66
Column: 12864_2024_10508_MOESM4_ESM.xlsx-Sheet1-Unnamed_1640

Genes (8): MTMR4 NAT10 PIGV PRKAB1 RAB11B RAB2B TKTL2 TRIM67
Column: 12864_2024_10508_MOESM4_ESM.xlsx-Sheet1-Unnamed_1641

Genes (8): MTOR NDUFS2 PIK3R6 PRKD2 RAB18 RAB33B TLL1 TRIM68
Column: 12864_2024_10508_MOESM4_ESM.xlsx-Sheet1-Unnamed_1642

Genes (8): MTPAP NDUFV1 PIM1 PRKD3 RAB25 RAB35 TLL2 TRIM72
Column: 12864_2024_10508_MOESM4_ESM.xlsx-Sheet1-Unnamed_1643

Genes (8): MTR NEK4 PKLR PRMT7 RAB2B RAB3A TMEM163 TRIM8
Column: 12864_2024_10508_MOESM4_ESM.xlsx-Sheet1-Unnamed_1644

Genes (7): MTRR PKN1 PROC RAB33B RAB42 TMLHE TRIM9
Column: 12864_2024_10508_MOESM4_ESM.xlsx-Sheet1-Unnamed_1645

Genes (8): MUL1 NOS3 PLK1 PRSS27 RAB35 RAB44 TNFAIP3 TRIML1
Column: 12864_2024_10508_MOESM4_ESM.xlsx-Sheet1-Unnamed_1646

Genes (8): MUS81 NRBP1 PLOD3 PRSS48 RAB3A RAB4A TNFAIP6 TRIP12
Column: 12864_2024_10508_MOESM4_ESM.xlsx-Sheet1-Unnamed_1647

Genes (8): MUSK NTPCR PLXNA3 PSMB9 RAB42 RAB4B TNKS TRIP4
Column: 12864_2024_10508_MOESM4_ESM.xlsx-Sheet1-Unnamed_1648

Genes (8): MYCBP2 NUBP2 PLXND1 PTK2B RAB44 RAD51C TNNC1 TRIT1
Column: 12864_2024_10508_MOESM4_ESM.xlsx-Sheet1-Unnamed_1649

Genes (8): MYH1 NUCB1 PNPLA1 PTP4A3 RAB4A RAD54L2 TNNC2 TRMT1
Column: 12864_2024_10508_MOESM4_ESM.xlsx-Sheet1-Unnamed_1650

Genes (8): MYH11 NUDT2 PNPLA2 PTPN12 RAB4B RAF1 TNNI3 TRMT13
Column: 12864_2024_10508_MOESM4_ESM.xlsx-Sheet1-Unnamed_1651

Genes (8): MYH14 OXSR1 PNPT1 PTPN2 RAD1 RAG2 TOE1 TRPM2
Column: 12864_2024_10508_MOESM4_ESM.xlsx-Sheet1-Unnamed_1652

Genes (8): MYH15 P2RX2 POLD4 PTPN6 RAD51C RCC1 TOP2A TRPM6
Column: 12864_2024_10508_MOESM4_ESM.xlsx-Sheet1-Unnamed_1653

Genes (8): MYH2 P2RY1 POLE PTPN7 RAD54L2 RECQL TOP2B TRPM7
Column: 12864_2024_10508_MOESM4_ESM.xlsx-Sheet1-Unnamed_1654

Genes (8): MYH7 P3H3 POLH PTPRH RAG1 REM2 TOP3A TRPS1
Column: 12864_2024_10508_MOESM4_ESM.xlsx-Sheet1-Unnamed_1655

Genes (8): MYH7B PANK2 POLK PXK RECQL RET TOPORS TSHZ1
Column: 12864_2024_10508_MOESM4_ESM.xlsx-Sheet1-Unnamed_1656

Genes (8): MYH9 PASK POLR2A RAF1 REM2 RHOC TP63 TSHZ3
Column: 12864_2024_10508_MOESM4_ESM.xlsx-Sheet1-Unnamed_1657

Genes (8): MYL1 PDE4A POLR2C RAG1 REXO1 RHOF TP73 TTF2
Column: 12864_2024_10508_MOESM4_ESM.xlsx-Sheet1-Unnamed_1658

Genes (8): MYL10 PDE6G POLR2F RAG2 RHBDF1 RIMKLB TPD52 TYR
Column: 12864_2024_10508_MOESM4_ESM.xlsx-Sheet1-Unnamed_1659

Genes (8): MYL4 PDK1 POLR2K RBCK1 RHOC RIPK3 TPH1 TYW5
Column: 12864_2024_10508_MOESM4_ESM.xlsx-Sheet1-Unnamed_1660

Genes (8): MYL9 PDXDC1 POLR3F RET RHOF RNASEL TPH2 U2AF1
Column: 12864_2024_10508_MOESM4_ESM.xlsx-Sheet1-Unnamed_1661

Genes (8): MYLIP PEX1 POLR3K RFFL RIDA RNGTT TPK1 U2AF1L4
Column: 12864_2024_10508_MOESM4_ESM.xlsx-Sheet1-Unnamed_1662

Genes (8): MYLK PEX6 POMGNT1 RHBDF1 RNASE1 RRAD TPMT UBOX5
Column: 12864_2024_10508_MOESM4_ESM.xlsx-Sheet1-Unnamed_1663

Genes (8): MYLK2 PHKG1 POMK RIPK3 RNASE12 RUVBL2 TPPP UBR1
Column: 12864_2024_10508_MOESM4_ESM.xlsx-Sheet1-Unnamed_1664

Genes (8): MYLK4 PIM1 PPP1R16A RNASEH2A RNASEL S100A8 TPT1 UBR2
Column: 12864_2024_10508_MOESM4_ESM.xlsx-Sheet1-Unnamed_1665

Genes (8): MYO10 PKLR PRKAA1 RNASEL RNF10 SAR1B TRAF1 UBR3
Column: 12864_2024_10508_MOESM4_ESM.xlsx-Sheet1-Unnamed_1666

Genes (8): MYO16 PKN1 PRKAB1 RNF125 RNGTT SCYL1 TRAF4 UBR4
Column: 12864_2024_10508_MOESM4_ESM.xlsx-Sheet1-Unnamed_1667

Genes (8): MYO19 PLK1 PRKD2 RNF167 RNPEP SELENOO TRAF5 UBR5
Column: 12864_2024_10508_MOESM4_ESM.xlsx-Sheet1-Unnamed_1668

Genes (8): MYO1A PLOD3 PRKD3 RNF181 RNPEPL1 SIK2 TRAIP UBR7
Column: 12864_2024_10508_MOESM4_ESM.xlsx-Sheet1-Unnamed_1669

Genes (8): MYO1B PLXNA3 PRMT7 RNF20 RPAP2 SIRT3 TRHDE UHRF2
Column: 12864_2024_10508_MOESM4_ESM.xlsx-Sheet1-Unnamed_1670

Genes (8): MYO1C PLXND1 PTDSS2 RNF34 RRAD SIRT6 TRIM11 UMOD
Column: 12864_2024_10508_MOESM4_ESM.xlsx-Sheet1-Unnamed_1671

Genes (8): MYO1D PNPO PTGES3 RNF4 RUVBL2 SMC4 TRIM13 UMODL1
Column: 12864_2024_10508_MOESM4_ESM.xlsx-Sheet1-Unnamed_1672

Genes (8): MYO1E POLE PTK2B RNF40 SACM1L SRPRA TRIM14 UNC13A
Column: 12864_2024_10508_MOESM4_ESM.xlsx-Sheet1-Unnamed_1673

Genes (8): MYO1G PPP1R16A PXK RNF44 SAR1B SRPRB TRIM17 UNC13B
Column: 12864_2024_10508_MOESM4_ESM.xlsx-Sheet1-Unnamed_1674

Genes (8): MYO1H PRKAA1 PYGB RNF7 SCRN2 SRXN1 TRIM2 UNC13C
Column: 12864_2024_10508_MOESM4_ESM.xlsx-Sheet1-Unnamed_1675

Genes (8): MYO3B PRKD2 PYGM RNGTT SEC11A STK16 TRIM21 UNK
Column: 12864_2024_10508_MOESM4_ESM.xlsx-Sheet1-Unnamed_1676

Genes (8): MYO5A PRKD3 QTRT1 RNPEP SENP3 STK25 TRIM23 UNKL
Column: 12864_2024_10508_MOESM4_ESM.xlsx-Sheet1-Unnamed_1677

Genes (8): MYO5B PSMC4 RAF1 RNPEPL1 SGSH STK38 TRIM24 UPF1
Column: 12864_2024_10508_MOESM4_ESM.xlsx-Sheet1-Unnamed_1678

Genes (8): MYO5C PSMC5 RAG1 RPAP2 SIRT3 STK38L TRIM25 USP13
Column: 12864_2024_10508_MOESM4_ESM.xlsx-Sheet1-Unnamed_1679

Genes (8): MYO6 PSTPIP2 RAG2 SCO2 SIRT6 SULT2A1 TRIM29 USP16
Column: 12864_2024_10508_MOESM4_ESM.xlsx-Sheet1-Unnamed_1680

Genes (8): MYO7A PTK2B RBCK1 SCRN2 SMC4 SUPV3L1 TRIM33 USP19
Column: 12864_2024_10508_MOESM4_ESM.xlsx-Sheet1-Unnamed_1681

Genes (8): MYO7B PXK RET SCYL1 SMPD4 SYT5 TRIM36 USP20
Column: 12864_2024_10508_MOESM4_ESM.xlsx-Sheet1-Unnamed_1682

Genes (7): MYO9A PYGB RFFL SEC11A TAOK2 TRIM37 USP3
Column: 12864_2024_10508_MOESM4_ESM.xlsx-Sheet1-Unnamed_1683

Genes (8): MYO9B PYGM RIPK3 SENP3 SPAM1 TAP2 TRIM4 USP32
Column: 12864_2024_10508_MOESM4_ESM.xlsx-Sheet1-Unnamed_1684

Genes (8): MYOF RAB11A RNASEL SETD1B SPCS2 TDRD12 TRIM41 USP39
Column: 12864_2024_10508_MOESM4_ESM.xlsx-Sheet1-Unnamed_1685

Genes (8): MYT1L RAB11B RNF10 SETD5 SPRTN TKTL1 TRIM42 USP44
Column: 12864_2024_10508_MOESM4_ESM.xlsx-Sheet1-Unnamed_1686

Genes (8): N4BP2 RAB18 RNF125 SETDB1 SRPRA TM4SF5 TRIM44 USP45
Column: 12864_2024_10508_MOESM4_ESM.xlsx-Sheet1-Unnamed_1687

Genes (8): HEMK2 RAB25 RNF167 SFN SSU72 TNK1 TRIM45 USP49
Column: 12864_2024_10508_MOESM4_ESM.xlsx-Sheet1-Unnamed_1688

Genes (8): NADSYN1 RAB2B RNF181 SIK2 SUPV3L1 TOR1A TRIM47 USP51
Column: 12864_2024_10508_MOESM4_ESM.xlsx-Sheet1-Unnamed_1689

Genes (8): NANOS1 RAB33B RNF20 SIRT3 TBCC TOR3A TRIM54 UTRN
Column: 12864_2024_10508_MOESM4_ESM.xlsx-Sheet1-Unnamed_1690

Genes (8): NAPEPLD RAB35 RNF34 SIRT6 TDP2 TP53I3 TRIM55 VAT1
Column: 12864_2024_10508_MOESM4_ESM.xlsx-Sheet1-Unnamed_1691

Genes (8): NARS2 RAB3A RNF4 SMURF2 THOP1 TPP1 TRIM56 VAT1L
Column: 12864_2024_10508_MOESM4_ESM.xlsx-Sheet1-Unnamed_1692

Genes (8): NAV2 RAB42 RNF40 SOSTDC1 THTPA TRIM58 TRPM4 VAV1
Column: 12864_2024_10508_MOESM4_ESM.xlsx-Sheet1-Unnamed_1693

Genes (8): NAV3 RAB44 RNF44 SPCS2 TIMM50 TRIM62 TSSK1B VAV2
Column: 12864_2024_10508_MOESM4_ESM.xlsx-Sheet1-Unnamed_1694

Genes (8): NAXD RAB4A RNF7 SPRTN TMPRSS12 TRIM63 TSSK4 VCAN
Column: 12864_2024_10508_MOESM4_ESM.xlsx-Sheet1-Unnamed_1695

Genes (8): NAXE RAB4B RNGTT SSU72 TOR1A TRIM65 TSSK6 VIL1
Column: 12864_2024_10508_MOESM4_ESM.xlsx-Sheet1-Unnamed_1696

Genes (8): NBR1 RAD51C RRP8 STK16 TOR3A TRIM66 TUBB4A VLDLR
Column: 12864_2024_10508_MOESM4_ESM.xlsx-Sheet1-Unnamed_1697

Genes (8): NCALD RAD54L2 SAT2 STK25 TPP1 TRIM67 TUBB6 VPS11
Column: 12864_2024_10508_MOESM4_ESM.xlsx-Sheet1-Unnamed_1698

Genes (8): NCEH1 RAF1 SCYL1 STK38 TRIM68 TUBB4A TUBD1 VPS18
Column: 12864_2024_10508_MOESM4_ESM.xlsx-Sheet1-Unnamed_1699

Genes (8): NCF1 RECQL SELENOO STK38L TRIM72 TUBB6 TUBE1 VPS41
Column: 12864_2024_10508_MOESM4_ESM.xlsx-Sheet1-Unnamed_1700

Genes (7): NCS1 REM2 SETD1B STUB1 TRIM8 TUFM VPS8
Column: 12864_2024_10508_MOESM4_ESM.xlsx-Sheet1-Unnamed_1701

Genes (8): NDUFS7 RET SETD5 TAF10 TRIM9 TULP1 TXNL4B VSNL1
Column: 12864_2024_10508_MOESM4_ESM.xlsx-Sheet1-Unnamed_1702

Genes (8): NEBL RHOC SETDB1 TAOK2 TRIML1 TUT1 UNG VWA2
Column: 12864_2024_10508_MOESM4_ESM.xlsx-Sheet1-Unnamed_1703

Genes (8): NECAB1 RHOF SFN TGFBR3L TRIP12 TWNK USB1 VWCE
Column: 12864_2024_10508_MOESM4_ESM.xlsx-Sheet1-Unnamed_1704

Genes (8): NEIL1 RIMKLB SHPK THOP1 TRIP4 TXNRD2 USP15 VWDE
Column: 12864_2024_10508_MOESM4_ESM.xlsx-Sheet1-Unnamed_1705

Genes (8): NEIL2 RIPK3 SIK2 TIMM50 TRIT1 UBA3 USP18 WDFY1
Column: 12864_2024_10508_MOESM4_ESM.xlsx-Sheet1-Unnamed_1706

Genes (8): NEIL3 RNASEL SIRT3 TMPRSS12 TRMT1 UBE2L3 USP21 WDFY3
Column: 12864_2024_10508_MOESM4_ESM.xlsx-Sheet1-Unnamed_1707

Genes (8): NEK1 RNGTT SIRT6 TMTC1 TRMT13 UBE2T USP22 WDR49
Column: 12864_2024_10508_MOESM4_ESM.xlsx-Sheet1-Unnamed_1708

Genes (8): NEK10 RRAD SKP2 TNFAIP1 TRPM2 ULK3 USP33 WEE1
Column: 12864_2024_10508_MOESM4_ESM.xlsx-Sheet1-Unnamed_1709

Genes (8): NEK11 RUVBL2 SMURF2 TNK1 TRPM6 USP42 VPS4A WEE2
Column: 12864_2024_10508_MOESM4_ESM.xlsx-Sheet1-Unnamed_1710

Genes (8): NEK2 S100A8 SOAT2 TPP1 TRPM7 USP5 WIZ WNK1
Column: 12864_2024_10508_MOESM4_ESM.xlsx-Sheet1-Unnamed_1711

Genes (7): NEK3 S100G SOSTDC1 TPST2 TRPS1 VPS4A WRN
Column: 12864_2024_10508_MOESM4_ESM.xlsx-Sheet1-Unnamed_1712

Genes (6): NEK5 ST3GAL2 TRAF3IP2 TSHZ1 WRNIP1 XRCC1
Column: 12864_2024_10508_MOESM4_ESM.xlsx-Sheet1-Unnamed_1713

Genes (7): NEK6 SAR1B STK16 TRAF6 TSHZ3 WT1 XRN1
Column: 12864_2024_10508_MOESM4_ESM.xlsx-Sheet1-Unnamed_1714

Genes (7): NEK7 SCYL1 STK25 TRAF7 TTF2 WTIP ZMPSTE24
Column: 12864_2024_10508_MOESM4_ESM.xlsx-Sheet1-Unnamed_1715

Genes (6): NEK8 SELENOO STK38 TRIM31 TYR XDH
Column: 12864_2024_10508_MOESM4_ESM.xlsx-Sheet1-Unnamed_1716

Genes (6): NEK9 SESN1 STK38L TRIM32 TYW5 XIAP
Column: 12864_2024_10508_MOESM4_ESM.xlsx-Sheet1-Unnamed_1717

Genes (6): NELL1 SIK2 STT3B TRIM35 U2AF1 XIRP2
Column: 12864_2024_10508_MOESM4_ESM.xlsx-Sheet1-Unnamed_1718

Genes (6): NELL2 SIRT3 STUB1 TRIM39 U2AF1L4 XPA
Column: 12864_2024_10508_MOESM4_ESM.xlsx-Sheet1-Unnamed_1719

Genes (6): NEURL1 SIRT6 SULT2A1 TRIM50 UBOX5 XPNPEP1
Column: 12864_2024_10508_MOESM4_ESM.xlsx-Sheet1-Unnamed_1720

Genes (6): NEURL1B SLC2A3 TAF10 TRIM59 UBR1 XPNPEP2
Column: 12864_2024_10508_MOESM4_ESM.xlsx-Sheet1-Unnamed_1721

Genes (6): NEURL3 SMC4 TAOK2 TRIM69 UBR2 XPNPEP3
Column: 12864_2024_10508_MOESM4_ESM.xlsx-Sheet1-Unnamed_1722

Genes (5): NF1 SOAT2 TRIM7 UBR3 XXYLT1
Column: 12864_2024_10508_MOESM4_ESM.xlsx-Sheet1-Unnamed_1723

Genes (6): NFS1 SRPRA TERF2 TRIM71 UBR4 XYLT1
Column: 12864_2024_10508_MOESM4_ESM.xlsx-Sheet1-Unnamed_1724

Genes (6): NFU1 SRPRB TGFBR3L TSSK1B UBR5 YOD1
Column: 12864_2024_10508_MOESM4_ESM.xlsx-Sheet1-Unnamed_1725

Genes (6): NFX1 SRXN1 THUMPD3 TSSK4 UBR7 YPEL2
Column: 12864_2024_10508_MOESM4_ESM.xlsx-Sheet1-Unnamed_1726

Genes (6): NFXL1 STK16 TKTL1 TSSK6 UHRF2 YPEL3
Column: 12864_2024_10508_MOESM4_ESM.xlsx-Sheet1-Unnamed_1727

Genes (6): NID1 STK25 TMTC1 TXNDC17 UMOD YPEL4
Column: 12864_2024_10508_MOESM4_ESM.xlsx-Sheet1-Unnamed_1728

Genes (6): NID2 STK38 TNFAIP1 TXNL4B UMODL1 YPEL5
Column: 12864_2024_10508_MOESM4_ESM.xlsx-Sheet1-Unnamed_1729

Genes (6): NIM1K STK38L TNK1 TXNRD2 UNC13A ZACN
Column: 12864_2024_10508_MOESM4_ESM.xlsx-Sheet1-Unnamed_1730

Genes (6): NIN SULT2A1 TPST2 UBA3 UNC13B ZBED5
Column: 12864_2024_10508_MOESM4_ESM.xlsx-Sheet1-Unnamed_1731

Genes (6): NINL SUPV3L1 TRAF3IP2 TSLIG1 UBA5 UNC13C
Column: 12864_2024_10508_MOESM4_ESM.xlsx-Sheet1-Unnamed_1732

Genes (6): NKD1 TAOK2 TRAF6 UBE2L3 UNK ZC3H11A
Column: 12864_2024_10508_MOESM4_ESM.xlsx-Sheet1-Unnamed_1733

Genes (6): NKIRAS1 TAP2 TRAF7 UBE2T UNKL ZC3H12A
Column: 12864_2024_10508_MOESM4_ESM.xlsx-Sheet1-Unnamed_1734

Genes (6): NKIRAS2 TCN2 TRIM31 UFC1 UPF1 ZC3H12B
Column: 12864_2024_10508_MOESM4_ESM.xlsx-Sheet1-Unnamed_1735

Genes (6): NLK TDRD12 TRIM32 UFL1 USP13 ZC3H12C
Column: 12864_2024_10508_MOESM4_ESM.xlsx-Sheet1-Unnamed_1736

Genes (6): NLN TKTL1 TRIM35 UHRF1 USP16 ZC3H12D
Column: 12864_2024_10508_MOESM4_ESM.xlsx-Sheet1-Unnamed_1737

Genes (6): NME1 TM4SF5 TRIM39 ULK3 USP19 ZC3H13
Column: 12864_2024_10508_MOESM4_ESM.xlsx-Sheet1-Unnamed_1738

Genes (6): NME2 TNK1 TRIM50 USP15 USP20 ZC3H3
Column: 12864_2024_10508_MOESM4_ESM.xlsx-Sheet1-Unnamed_1739

Paper: PMC11167949 (part 23 of 24)
